Paper: PMC8115531 (part 2 of 2)
Source: Rummagene, which extracts columns of genes from supplementary tables. Genes are given as human symbols even where the study used another organism, and not in the table's order.

Column: 41523_2021_258_MOESM5_ESM.xlsx-Sheet1-Kinase
Caption: analyzed by RNAseq with non-targeting control or FOXA1 siRNA (Fig. 3a and Supplementary Data **4**)  Supplementary Data 4
Genes (549): CDK16, PASK, SIK3, NME7, CSNK1A1L, ERN1, ROR1, MST1R, BCKDK, CDKL4, PRKACB, NEK5, IKBKB, TTK, MAP3K1, NEK11, NEK2, ADK, HIPK3, IKBKE, EPHB4, TSSK6, CIT, COQ8A, SGK1, CDKL3, PIP4K2B, MAP3K15, MELK, MAP2K1, PFKP, NTRK3, MAK, RIPK1, JAK3, PPIP5K1, PIM1, PIK3R4, PIK3C3, LMTK2, NRBP2, ANKK1, STK35, RIPK3, MAPK9, CDK10, RPS6KA5, CHEK2, HIPK4, NEK4, MAST1, FASTKD5, TRIB2, MAPK3, EGFR, RPS6KL1, PAK5, AK1, MAP3K8, MAST3, LCK, MAPK7, PIM3, MAP2K7, FYN, TTBK2, DAPK2, STK38L, NME4, LRRK2, SBK2, MAP3K9, MAPKAPK2, CSNK1G3, MAPK4, AK2, MTOR, PNCK, MAPK12, TAOK2, PDXK, IPMK, MYLK, CSNK1G1, TNIK, CDK9, ALK, KIT, YES1, ADCK1, MAP4K1, FRK, FN3KRP, TAOK3, DAPK1, CAMK1, PRKG1, STK4, STK24, PEAK1, SRPK3, NEK9, TSSK3, PLK4, MAP2K4, NUAK2, MAP4K5, NEK1, MAPK13, SGK3, EIF2AK3, PI4KA, SRC, GUCY2C, MAP2K3, BMX, FGFR3, SGK2, PDPK1, ITK, CKM, TIE1, TSSK4, CDK5, PLK3, CDC42BPA, CAMK2G, MAP3K19, CDKL5, NEK10, PHKG1, AGK, MAP2K5, PRKCI, EPHA7, DCK, GRK2, TRIB3, ROCK2, EPHA4, TYK2, BUB1, NME6, CSK, PLK1, CSNK1E, PRKCZ, SPEG, CDKL1, MKNK2, PRP4K, EIF2AK1, PRKD3, STKLD1, MAPK15, MAPK1, STK40, LIMK2, BRSK1, IRAK4, PRAG1, CLK2, NPR1, MAPKAPK3, MKNK1, RET, DMPK, HYKK, CDK11B, CDK6, RIPK4, MAP3K7, FLT1, NEK8, SMG1, EEF2K, STK25, CDK15, MAPK10, GK, OBSCN, ULK2, IP6K1, RPS6KA1, PRKCE, AAK1, IP6K2, PAK1, FLT3, ILK, AURKC, MARK2, BRD4, TP53RK, MLKL, KHK, PLK2, CSNK2A3, DDR1, BMPR1A, PKDCC, GSK3B, STK32C, CAMK2B, PPIP5K2, MAP3K10, PTK2B, CDC42BPG, DYRK4, WNK2, DYRK1A, ACVR2A, ALPK3, HIPK1, EPHA1, BMP2K, PAK4, TESK1, MYLK4, PRKDC, SYK, BRSK2, PCK2, WEE2, SRPK1, ATM, SCYL2, ABL2, MASTL, BTK, CLK3, TRIO, EPHA2, OXSR1, ALPK2, WNK1, BRAF, PKN2, STK39, MAST4, CSNK1A1, AMHR2, STK16, CAMKK1, NME1, UHMK1, RIPK2, CDK8, TRIM24, STK32A, MAP3K11, PDIK1L, TRPM7, HIPK2, RIOK2, RPS6KA6, CSNK1D, PKN1, GRK4, SRMS, CSNK2A2, IGF1R, IRAK1, PAK6, MAP3K6, BRD3, TEX14, MAST2, PRKCQ, WNK4, PSKH1, CSNK2A1, TRPM6, NTRK1, PRKCA, STK10, DYRK1B, MAPK11, LATS1, LYN, PDK4, CDKL2, MAP4K4, FES, MAP2K2, PINK1, TNNI3K, ADCK5, LMTK1, FGFR1, CDK2, TNK1, BRD2, CDK20, MAP3K5, CHKB, CDK11A, TLK1, DGKQ, PAN3, INSR, CDC42BPB, CASK, CKMT2, PBK, SBK1, MERTK, CAMK1D, POMK, CDK7, TGFBR2, ERBB3, DDR2, CAMK2A, RPS6KA2, MET, PFKL, CAMKV, DSTYK, NRBP1, DYRK3, GAK, GRK6, HK2, PIK3CB, STK17B, AKT2, TTN, MAP2K6, MARK3, INSRR, NLK, ACVR2B, LTK, STYK1, DCLK1, BLK, EIF2AK4, NEK6, PGK1, FN3K, IRAK3, BUB1B, STK17A, HASPIN, ERBB4, PIK3CA, FGFR4, GRK3, GUCY2D, MAP3K12, KDR, EIF2AK2, PRKX, EPHA3, AURKA, ZAP70, TTBK1, MAP3K2, TBK1, ACVRL1, FGR, VRK1, CDK1, EPHB6, RSKR, PLK5, CDK4, PRKCG, VRK3, EPHA6, PXK, STK31, MAPK6, DCLK3, AURKB, ARAF, PIP5K1C, TLK2, ATR, SIK2, PIK3C2A, SLK, SIK1, FASTK, MATK, GSK3A, EPHA10, CAMKK2, TESK2, TEC, NRK, ACVR1B, PI4K2B, PIKFYVE, STK11, PDK3, CLK1, VRK2, NME5, MAPKAPK5, PRKCH, RYK, WHR1, CILK1, TRIB1, STK36, COQ8B, JAK1, MAP3K20, PAK3, RAF1, RIOK3, NUAK1, CDK14, CHUK, FCSK, PKM, TYRO3, CHKA, EPHB1, HUNK, ROCK1, MARK4, RPS6KC1, RPS6KB2, PIK3CD, LRRK1, MAPK8, CDC7, IP6K3, DYRK2, FGFR2, TEK, CDK3, ERN2, TXK, MYO3B, PDK2, BMPR1B, CDK17, RPS6KB1, NEK3, MUSK, KSR2, MAP3K3, CDK13, PDGFRB, TBCK, PTK2, AKT1, DCLK2, MYLK3, ROS1, PDK1, PIM2, MAP3K14, ACVR1, ULK3, JAK2, HCK, CAMK1G, SNRK, TK2, TNK2, SCYL3, PRKAA1, CDK12, PHKG2, PRKD2, SRPK2, EPHB2, GALK1, TAOK1, PAK2, RNASEL, ACVR1C, HK1, MAP3K4, CHEK1, GRK5, EPHA8, MYLK2, DAPK3, PIP4K2C, MAP4K2, PIK3CG, CLK4, FER, EPHB3, LATS2, SCYL1, STK3, PIP4K2A, KSR1, WEE1, AXL, NEK7, PRKG2, NME3, ULK4, PTK7, ERBB2, MAP3K13, RIOK1, PIP5K1B, PDGFRA, CDK18, ULK1, MARK1, AKT3, CSNK1G2, NTRK2, PRKCD, PRKD1, GRK7, KALRN, WNK3, ADCK2, LMTK3, MAPK14, CAMK2D, RPS6KA4, ABL1, PIP5K1A, LIMK1, PTK6, TGFBR1, MAP4K3, PRKACA, STK38, RPS6KA3, PRKAA2, STK26, STK33, FLT4, BMPR2, IRAK2, PGK2, STRADA, MINK1, CAMK4, STRADB, ALPK1, PKN3, CDK19, NPR2, PFKM, CSF1R

Column: 41523_2021_258_MOESM3_ESM.xlsx-Sheet1-nearby_Kinases
Caption: and acquired resistance patterns of the kinome to lapatinib treatment could be blocked by JQ11**2**  Supplementary Data 2
Genes (506): PTK2B, IRAK1, PKN1, PFKP, CDK2, PDPK1, PHKG1, AURKC, FER, ERBB4, CSNK1G3, STK32C, SBK2, PIM3, TSSK6, MELK, ULK1, COQ8B, WHR1, PAK1, FGFR1, BRD3, ALPK2, RET, SBK1, PRKCH, PFKL, ACVR1C, PIK3R4, HK1, RIPK4, IKBKB, SGK1, PLK5, PHKG2, MAPK7, MAP2K2, WNK3, SRPK1, MAP3K5, MAPKAPK5, CASK, PEAK1, PKN2, NEK1, STK36, HK2, FLT1, RSKR, ACVR1, UHMK1, PBK, CDK6, MAPK3, MYO3B, GRK3, STK4, STK17B, STK16, MARK3, DYRK4, ZAP70, PGK2, LIMK1, PLK1, CAMK2B, NEK4, MASTL, LATS1, AKT3, HASPIN, PRKCI, MAP4K5, PRKCZ, LCK, RIPK2, TIE1, BTK, SIK1, IRAK3, CHKB, MAP2K7, EPHB1, MYO3A, RNASEL, KHK, CSNK1D, NTRK3, DGKQ, NEK10, KDR, AMHR2, PI4KA, MAP3K6, FASTKD5, ROS1, PFKM, MKNK1, TBK1, CDK10, PTK7, MAPK1, PDIK1L, HYKK, CLK3, FCSK, ATR, TGFBR2, NME3, MST1R, OBSCN, RAF1, TRIB2, TNIK, STK39, TRIM28, RPS6KC1, RIOK1, MAP3K19, CDK15, KSR1, DDR1, BMX, GUCY2F, ERN1, TEC, CKMT2, STK3, MAP3K4, HCK, ALK, PIK3CA, CDK20, PIK3C3, SIK2, MERTK, EPHB3, FYN, MAP4K2, HIPK3, TYK2, STK40, MAP3K3, RPS6KB2, SNRK, GRK5, ROR2, PRKD3, CDK18, PRKD1, SRMS, TSSK1B, MAP3K11, PAK2, MAP3K12, TSSK3, EPHA7, DAPK1, FGFR4, SGK2, CSNK1G1, GALK1, TRIO, PKN3, PRKCG, IRAK4, CLK4, IP6K3, TRPM7, SCYL3, ACVR2A, PIP5K1A, MAP3K13, TNK2, MYLK2, WEE1, PKDCC, PRP4K, ATM, CDK19, GSK3A, PDGFRA, ROCK2, ACVR2B, KSR2, DDR2, ALPK1, TAOK1, CSNK1G2, FLT3, PDK4, BLK, NEK7, TRPM6, PTK2, RYK, PI4K2B, PLK4, MAPK9, CDK14, PGK1, ULK3, VRK1, STK10, EPHA8, NME1, MTOR, PRAG1, PKM, SYK, ULK4, IRAK2, PDK3, PIP5K1B, STK24, LRRK2, PAK3, FGFR2, NPR1, RPS6KA5, RIPK3, SGK3, SLK, PASK, MYLK3, FLT4, CDC7, PRKG1, CAMK1, CDKL5, ANKK1, GRK4, EIF2AK1, PRKG2, TTBK1, NME7, TESK1, FES, GAK, GRK1, PIK3C2A, PIP4K2C, PIM1, STRADB, PRKAA2, EPHB4, MOK, CAMK2G, PIKFYVE, PRKACA, PXK, MAPKAPK3, KIT, RPS6KA1, DMPK, CSNK2A1, CDKL2, DYRK1A, CILK1, YES1, PRKCE, CLK2, MAST2, TRIB1, TEK, PRKACB, PPIP5K1, ROR1, ILK, CAMK1D, GRK2, ARAF, JAK3, CAMK2D, ADK, TBCK, SCYL1, AAK1, CHUK, RPS6KA2, LYN, PLK3, MAP3K7, TLK2, NRBP2, MINK1, CHEK2, VRK3, PLK2, GUCY2C, STK25, GRK6, PIM2, PRKACG, AK2, PDK1, MAP4K4, CDK4, LTK, PSKH1, GK, CDC42BPA, TTN, IP6K1, PINK1, BMP2K, BRD4, PIP4K2A, NLK, STK33, CDKL3, TTBK2, IP6K2, MARK2, STK32B, CDC42BPB, MAP3K2, EPHA6, ERBB3, CAMKK2, TAOK2, CSNK1A1, HIPK1, LMTK1, WNK4, SRPK2, NTRK1, MARK1, CDKL1, STRADA, PIP4K2B, TXK, MAST1, DYRK1B, MAP2K6, HUNK, CSNK2A2, ADCK5, FRK, SMG1, DCLK2, RIOK2, EPHA5, AGK, NEK9, BRD2, STYK1, MAP3K8, TRIM24, PRKX, TESK2, CIT, SPEG, PRKCD, AXL, PRKD2, PPIP5K2, COQ8A, MET, EPHA4, MAPK4, MUSK, NTRK2, TEX14, AURKB, STK31, TRIB3, NME4, CAMK2A, PAK5, GUCY2D, ABL2, SIK3, TP53RK, BUB1, CSNK1E, MAP2K3, EIF2AK3, BMPR1A, CHKA, MAPK10, SCYL2, MAP3K1, DCLK1, RPS6KB1, LIMK2, EPHB2, SRC, CDK8, EGFR, DCK, VRK2, STK38, PIK3CG, EPHA10, CSNK2A3, MAST4, WNK1, MAP4K1, CDK13, CDK7, NUAK1, TNK1, PIK3CB, NRK, PIK3CD, EPHB6, CDK17, CHEK1, NEK6, DYRK2, PKMYT1, INSR, CAMKK1, FGR, BRAF, HIPK2, PRKDC, ULK2, EEF2K, TLK1, BMPR1B, IGF1R, ADCK2, RIOK3, BRSK1, CLK1, LRRK1, TNNI3K, PAK6, AKT1, DSTYK, EPHA3, CAMK1G, CDK1, ACVR1B, CDK9, TSSK2, ABL1, PRKCQ, NRBP1, LMTK2, EIF2AK4, EPHA2, MAPK15, PRKAA1, CDK11B, STK32A, JAK1, DAPK2, GRK7, ADCK1, OXSR1, EIF2AK2, STK38L, CKM, EPHA1, CDK3, ALPK3, MYLK4, MAPK6, PIP5K1C, MAP2K4, TK2, ERBB2, BRSK2, MAK, MYLK, NEK2, IPMK, NME5, MAP2K5, PAK4, PRKCA, MLKL, TTK, TAOK3, PDK2, MAP4K3, LATS2, RPS6KA6, MAP3K14, RPS6KL1, CSNK1A1L, ITK, MKNK2, AURKA, STK11, GSK3B, PDXK, ROCK1, RPS6KA4, TGFBR1, MAP2K1, FGFR3, CDK16, BMPR2, MAP3K9, PCK2, NEK11, BCKDK, KALRN, CAMK4, NME6, MAPK8, STK17A

Column: 41523_2021_258_MOESM3_ESM.xlsx-Sheet1-nearby_Transcription_Factors
Caption: and acquired resistance patterns of the kinome to lapatinib treatment could be blocked by JQ11**2**  Supplementary Data 2
Genes (899): NR4A2, ZBTB10, ARNT2, EOMES, ZNF76, HIVEP1, ZNF705A, HES5, HIC2, NFATC4, ATF7, USF3, RXRB, FOXO4, BHLHE41, GATA1, DNAJC1, ZNF292, POU3F1, RARA, PRDM14, NR1I3, KLF7, AFF4, TULP4, ZNF358, MEF2D, SPI1, TCF7L1, ZNF512, FOXP3, MYCN, AFF1, PRDM10, ATF1, FOXB1, ETS2, LIN28B, MXD3, HMX2, ZBTB11, PBX3, ZNF410, IRX2, NKX6-1, MGA, HES6, CREB3L3, NFX1, ZNF510, SMAD4, TFEC, BATF2, MTA1, MBD2, HOXB13, PKNOX2, DMRTB1, TGIF2, FOXP1, AHR, EGR1, CREB3L2, MYC, PLAGL1, NEUROG1, EBF2, ZFP1, GSX1, SNAI3, ZNF774, TSHZ3, ZFP91, HMG20A, PLAGL2, ZGLP1, MTF1, TBX2, E2F6, ZNF175, ZNF391, TADA2A, DLX2, ZNF629, DRGX, TSHZ1, TAL1, E2F7, DEAF1, IRF7, ZBTB33, PMS1, FOXO1, ZNF516, ARID5B, FOXS1, NFE2L3, NFIA, TCF7, LBX1, SOX12, SATB2, SALL2, ZNF500, BCL6, SMAD1, KLF9, ARID1A, SNAPC4, UBTF, E2F8, FEZF2, MXI1, ZNF408, SP3, ZNF248, IRF2, PROP1, TEAD1, ETV5, FOXJ3, TBX10, KLF15, NR5A1, TFAP2E, ZNF740, ZNF467, CRX, NPAS3, JUND, RUNX3, HMGXB4, SOX8, ALX4, ZNF22, ELK4, PRRX1, ZBTB34, TBX15, ETV7, GBX2, PITX3, ZFPM2, GATA6, ETV3, BMAL2, PPARG, ZNF684, TOX2, NKX2-4, ZNF219, TP63, FOXA1, BACH2, USF1, ZHX3, PPARA, ZNF691, SP5, EN1, MEIS1, PRDM2, ZNF589, SP4, CUX1, RORC, FERD3L, IRF8, ZNF519, ZBED4, FLI1, ZBTB8A, ZNF384, RFX3, GLIS3, GABPA, PAX6, ZIC5, LMX1A, IRX1, TFAM, NR2E1, HES3, SRF, MYB, LHX5, TBXT, DMBX1, FOXL2, ATF4, GSX2, MAFB, HIVEP3, ERG, MNX1, CREB3L1, GLI3, ZBTB44, ESX1, ZNF98, ZNF496, ZNF367, CSDE1, HINFP, VSX1, ID4, KLF13, RFX6, LHX9, TCFL5, GTF2IRD2, HES7, OLIG2, ZFP41, IKZF5, E2F3, ID2, ZNF596, SMARCE1, FOXG1, E4F1, HOMEZ, ZNF354A, CLOCK, HAND1, ZNF483, MXD4, ZNF254, NFIB, ZNF300, THAP6, IKZF1, SIX6, ZFP37, NR0B1, HAND2, ZNF697, ARID3A, TP53, PRDM6, NFE2L1, PHOX2B, ZNF778, ATF6, ZNF674, ZEB2, TADA2B, HMGB2, EMX1, NR0B2, SIX2, TBX18, TGIF1, NR3C2, PAX8, SOX21, GRHL2, TBX19, ZFHX4, STAT1, VTN, IRF3, ZNF366, ZNF80, FOXK2, EBF3, TFAP2B, PHOX2A, FOXA3, MYOG, ZNF18, IRF1, ZNF33B, GRHL3, NHLH2, EN2, CDC5L, STAT4, SREBF1, DMRTA1, BMAL1, TLX3, CIC, TFAP2D, LHX1, RFX4, RORA, POU2F1, BATF, ETV6, MYT1L, CDX2, MEOX1, DMRTA2, KLF2, ZIC3, ZNF311, ZFP62, ELF5, LEUTX, ZBTB37, ZNF572, PIAS2, FOXP2, KLF17, TERF2, FOXQ1, TOX, EGR3, ZKSCAN1, HNF1B, RREB1, NPAS4, ZXDA, ZBTB47, ZNF3, MITF, ELF3, NR3C1, DBX2, LCOR, SPDEF, ZNF711, TBX20, IRF5, NR6A1, RARB, BAZ2B, ZNF142, PLAG1, KLF5, ARID5A, TFE3, SMAD6, FOXR1, HMGB1, HMGXB3, IRF6, OSR2, POU4F2, JARID2, MBD1, TEAD4, IKZF2, ISL2, DMTF1, ZNF678, POU4F1, ZMIZ1, LHX3, SMARCC1, ZFP42, GLIS1, ZBTB24, YY1, SOX11, PITX1, SOHLH2, KLF10, TCF12, ZBTB38, RFX2, TAL2, ONECUT1, TFAP4, HNF1A, ASCL3, PBX4, ZBTB7B, KLF11, NFKB2, IRF4, GATA3, CEBPG, IRX4, ATF3, BARX2, TOX3, MYOD1, NR4A3, ZNF780A, POU5F1B, SOX6, KLF4, ZNF648, GMEB2, FOS, ETV4, ZNF148, AIRE, ZNF594, ZNF202, ZNF573, ZNF655, PATZ1, FOXN1, SATB1, L3MBTL1, ZNF639, ZNF827, KDM5B, POU3F2, PRRX2, ARGFX, SUB1, KDM5A, NFKB1, ZNF91, RCOR1, GLI2, NR2F6, ALX1, PRDM8, THAP5, ARNT, SOX17, BACH1, MEF2A, EBF4, ZNF184, BHLHE40, TFDP3, ZBTB16, OTX2, ESRRG, OVOL2, SOHLH1, THAP1, TBX22, GTF2IRD1, ZSCAN29, ZNF267, TFAP2C, PBRM1, HNF4A, PAX4, ESR1, ZNF507, FOXE1, RFX8, TFAP2A, FOXR2, SMAD9, ZNF12, BARHL1, NKX6-2, GATAD2B, ZNF800, FEZF1, SREBF2, SALL1, ZNF707, TSC22D4, ZNF319, MEIS2, AHRR, MECOM, LHX6, PITX2, ZNF821, EGR2, POU4F3, ZNF716, NEUROD4, ZNF713, FOXN3, CSDC2, ZNF362, GATA2, SOX5, PRDM5, HHEX, MYNN, ZNF236, ZNF786, ZNF575, MSX2, PRDM1, CEBPE, PKNOX1, REL, ZNF79, IRX6, DLX1, ZFP57, BHLHE22, ZNF180, NHLH1, TEAD2, KLF12, ZNF717, FEV, FIGLA, ID3, NFYA, ETV1, ZNF74, ZNF644, ZXDC, MLXIPL, TCF4, BBX, ZNF157, DMRT1, ZNF653, NFATC3, ZNF775, TOX4, DMRT2, ESRRB, ZNF143, KLF3, HIC1, ZNF276, TEF, CREBL2, SMAD5, NR1I2, ZNF846, ESRRA, NPAS1, SMAD7, TULP2, ISX, SIX4, ZNF486, ZNF99, TBX5, CREB1, ZNF521, TERB1, TFDP2, ZNF333, HES4, INSM1, ZNF286A, NR2F1, ZFP64, LHX8, FOXN4, MYBL1, PROX1, NR1D2, WIZ, MYF5, MYT1, ZNF652, CREM, ZSCAN20, ARID4B, SOX14, CAMTA1, STAT5B, ASCL1, MXD1, GMEB1, FOXJ1, ZBTB2, GFI1, THAP2, ZNF287, RCOR3, GATA4, FOXN2, MEF2B, NR1H4, IRX3, ID1, MAFK, ZNF770, HEY2, NFXL1, SPZ1, NKX6-3, MESP1, ZNF281, PRDM15, PAX3, PRDM12, VDR, ZNF536, HESX1, NEUROD6, PIAS1, GATAD1, CREB5, ZBTB41, TCF7L2, PRDM16, ZFAT, KLF16, NR5A2, MSX1, THAP10, ZNF782, EHF, SMAD3, ATF2, FOXO3, MIXL1, FOXA2, PAX1, ZNF26, ZXDB, NPAS2, ZBTB7C, MLXIP, MTA3, SETDB2, SOX13, NR2C1, RBAK, ZMIZ2, MECP2, NSD2, REST, VEZF1, VENTX, ZNF114, NRF1, NEUROG2, ZFP90, ZNF302, XBP1, TFEB, SP8, GATA5, RERE, POU6F2, AFF3, HEYL, PAX7, MBD4, BCL11A, TUB, TBX3, SALL4, POU6F1, TERF1, LMX1B, TCF21, OSR1, GFI1B, FOXD4, ZNF317, ZNF217, NFYB, THAP12, ZNF597, SOX1, ZNF513, TBX1, ZNF532, ZNF239, SSRP1, PAX2, ZBTB40, HLF, FOSB, ZNF337, EVX1, SOX9, GTF3A, MAZ, FOXI1, ZNF407, ZNF641, ZSCAN2, HIF1A, GSC, ZNF133, RAX, MNT, NFAT5, POU5F1, FOSL1, MAFF, THAP7, NCOR1, LCORL, ETV2, TBX6, AR, ADNP, ZNF189, THAP8, ZNF275, HMGA2, DLX4, ZFTA, KLF6, NFYC, NR2F2, IKZF4, INSM2, NRL, ZNF860, GLIS2, NR2C2, ZNF558, KDM5C, ZNF169, VAX1, ATOH7, ARID3B, RNF138, OTX1, MLX, GCM1, BARHL2, SNAI2, NFATC1, FOSL2, ZNF557, ZBTB35, HIVEP2, NEUROG3, PBX2, PBX1, ZNF343, ZNF662, HELT, ZNF628, ZNF92, BARX1, THRB, ELF1, ZBTB20, RXRA, ALX3, THAP11, ZBTB49, POU2F3, HNF4G, ZNF621, ZBED3, MAFG, ZFHX3, HES1, UBP1, ATOH8, FOXD4L1, PRDM13, DDIT3, TRERF1, ZNF296, CUX2, ZNF423, NFIC, SOX30, TFDP1, ZZZ3, SNAI1, HMGB3, NFATC2, OLIG3, EGR4, RCOR2, PRDM9, BATF3, NKX2-1, ZNF451, CDX1, CAMTA2, ZNF664, SHOX2, ZEB1, HLX, RELA, ZNF710, ZNF436, SP100, MAX, EMX2, VAX2, ZBTB17, HDX, ARX, RELB, MIER3, HEY1, GRHL1, BHLHA15, TTF1, SCRT2, SMAD2, ASCL2, VSX2, BCL11B, ZKSCAN2, ELF2, TSC22D2, POU1F1, MBD3, KLF8, DMRTC2, ZNF484, LYL1, TRPS1, ST18, ZNF341, USF2, SOX10, ZHX2, DBP, CTCF, LHX4, NKX2-3, TSC22D1, TLX1, THAP9, LEF1, ZNF397, ZBED2, E2F5, NFIL3, ZFX, HMBOX1, GCM2, WT1, ELK3, ZNF683, FOXK1, ZNF141, ONECUT2, ZNF165, THAP4, FOXD4L3, SIM1, HMGA1, HOPX, ZNF195, TFCP2L1, CEBPB, NR2E3, RFX5, BCL6B, CREB3, DPRX, TP73, EAF2, PGR, STAT6, JUN, ZNF23, MEOX2, PIAS3, NEUROD1, RFX1, OLIG1, BHLHE23, NR4A1, MYSM1, AFF2, DNAJC2, SOX4, NFE2L2, ZBTB42, BAZ2A, EBF1, RUNX1, OTP, ZBTB3, ELF4, FOXP4, ZHX1, LITAF, HBP1, NCOR2, MAF, PAX9, RORB, TSC22D3, ZFPM1, TBR1, ESR2, NKX2-5, MTA2, ZBTB12, TWIST2, MEIS3, NKX3-1, ZNF335, SOX2, NR1H3, CEBPD, HMX1, ARID4A, ZNF70, NFE2, PAX5, NKX3-2, LHX2, ZNF554, DLX5, CARHSP1, E2F1, ZNF334, YY2

Column: 41523_2021_258_MOESM11_ESM.xlsx-Sheet1-Kinase
Caption: post-treatment and pre-treatment pairs was determined (Fig. 5g, Supplementary Fig. 5e, and Supplementary Data **10**)  Supplementary Data 10
Genes (224): TEK, ROCK1, AXL, MAPK10, PRKAA2, CDK4, CDK17, AAK1, PTK2B, NEK2, PRKDC, SYK, EPHA4, RPS6KA1, SLK, ABL1, PRKCD, TYK2, MAP3K11, NEK1, PI4KA, NLK, TP53RK, PFKL, STK16, FER, TAOK3, PASK, FGFR2, STK3, MAPK1, PIK3C2A, ADCK1, EPHA1, MAP3K1, AKT1, BCKDK, TGFBR2, IRAK3, MARK2, EIF2AK2, AURKB, ERN1, CSNK1E, STK4, MAPK9, CHKA, DMPK, CASK, GSK3B, CHKB, MAP2K5, CHEK1, CDK14, CSNK1G3, SRC, CDK9, PTK6, NME4, CDK7, ROCK2, BMPR2, FGR, CDK16, STK10, LIMK2, EGFR, CSNK1D, IRAK4, BRAF, CSNK1G1, MAPK14, GSK3A, TNK1, STK11, IGF1R, TTN, STRADA, CDK1, MAP2K3, IKBKB, PI4K2B, DDR2, STK38, LIMK1, EPHA2, PIK3C3, PDXK, PRKACB, FN3KRP, PKN2, CSNK1A1, PKMYT1, MTOR, IPMK, PFKP, MAP3K6, TBK1, CSNK2A2, FN3K, CDK18, MAP2K6, BTK, MAPK3, TAOK2, PRKG1, CDC42BPB, RPS6KA3, MAPK13, CSNK1G2, MARK3, NEK9, PDGFRB, MAPK8, PRKCB, MAP2K1, TK2, MAPK11, MAP2K2, MAP4K3, TLK1, EPHB4, SRPK2, RPS6KA6, CDK6, PGK1, CAMKK2, CHUK, PRKD1, MYLK, PRKD2, EPHB2, YES1, FYN, RIPK2, MET, ATM, PIP4K2C, RPS6KB1, TRIM28, MERTK, DAPK3, PKN1, HCK, STK26, FRK, PIP4K2B, PAK4, DCK, MAP3K3, AGK, NEK3, STK35, CAMK2B, LYN, ADK, ULK3, IKBKE, GAK, CSF1R, BMP2K, JAK1, PHKG2, MAPK15, FES, MAP2K4, MAP3K5, MELK, PRKD3, CAMK2D, LATS1, STK24, CDKL5, ILK, WEE1, ABL2, TEC, RPS6KA4, AKT2, CSK, TNK2, LCK, DDR1, TGFBR1, CDK5, DYRK1A, ACVR1, SGK3, PIP4K2A, PRKCA, INSR, PIP5K1C, TNIK, PKN3, RIOK2, CLK2, ACVR1B, MAP3K2, MST1R, KIT, NUAK1, MAP4K4, SRPK1, MAP4K2, RPS6KA5, MAP4K5, AURKA, BLK, PRKCH, STK38L, FGFR1, CDK2, EPHB3, MARK1, POMK, COQ8B, PTK2, PRKAA1, PDGFRA, MINK1, CHEK2, CAMK1D, TAOK1, SIK2
